Gene lists read by software from the paper's tables and supplementary files (Rummagene). Names were converted to human gene symbols, whatever the organism studied; row order is not kept.

Genes (208): CAD, EPS15, BIRC3, BICC1, AGK, SAMD5, CIC, LRIG3, NACC2, BAP1, ABL1, ASPSCR1, ACVR1C, YWHAE, RET, BLNK, FAM131B, STRN, AFAP1, TRIP11, CUX1, SQSTM1, QKI, VWA2, PML, JAK2, NOL4L, DDX10, CHD1, CD74, NUMA1, ARID1B, CRTC3, KIF5B, FHIT, ATG7, AKAP9, ACTN4, CBFB, NDRG1, AGBL4, APP, JAZF1, ATF2, ZC3H7B, ACTG1, ATP1B1, BCL2L11, GLIS3, FGFR3, LASP1, CTSC, DCTN1, DDX5, ADAM9, CACNB1, SS18L1, PICALM, BIRC2, FARP1, SSBP2, HEY1, DAB2IP, CARS1, ASIC2, CNTNAP2, KAT6A, EML4, FIP1L1, APIP, AGO2, HIRA, ERC1, MKRN1, TFG, AMBRA1, RAD51B, COL1A1, ETV6, COL14A1, ANK3, MLLT3, COL3A1, ZCCHC8, ZMYM2, FN1, GOPC, BAG4, C3, AHI1, KIAA1549, ARHGAP26, TMPRSS2, GATM, EWSR1, SND1, TPM4, KLK2, ACIN1, NUTM1, PAX5, RUNX1, PCM1, TCF3, KLC1, NFATC2, HOOK3, CEP43, ABI1, RPN1, GAS7, KTN1, NPM1, SS18, DVL2, CACNA1G, COMMD10, TPR, NCOA4, CPD, RAF1, LPP, BCR, ALDOB, NTRK3, GPC4, TRIM33, VCL, PAX7, PAX3, PPARG, ARID1A, NUP107, CLTC, AP3S1, VTI1A, NUP214, TFE3, NUP98, FRYL, PRKAR1A, ITK, ERG, NIN, RNF213, CCDC6, ESRP1, ATIC, MYB, TPM3, BCL2L14, EZR, CAPZA2, ACACA, CREBBP, EML1, BCOR, TRIM27, ASAP2, ATF7IP, FGFR1OP2, AKAP8, YY1, SLC34A2, MAPRE1, BCL11B, ARHGAP42, RNF130, HMGA2, BRCA1, ELL, CDKN2A, BRAF, SFPQ, DEPTOR, AFF1, RANBP2, SEC31A, CDKN2D, CDK6, BCAN, CCND1, NTRK1, MEF2D, TET1, CRTC1, PRCC, HIP1, CTNND1, AKT3, CD46, CEP85L, SSX1, CLDN18, EGFR, TRIM24, GOLGA5, HERPUD1, TP53BP1, TOP3A, SDC4, KMT2A, CNRIP1, ARFGEF2, BCAS3, MYO5A, FUS, FGFR1
Column: CTM2-14-e1789-s002.xlsx-final-Supplementary_Table_S1_articles_per_fusion_gene

Genes (183): STK24, TFE3, ACTN4, NTRK2, FLI1, HNRNPK, ARHGEF12, LGR5, LPP, MECOM, PPP3R1, FGF4, CREBBP, EWSR1, PAX8, ARHGAP6, ASPSCR1, ROS1, YAP1, ANK3, SSX2, NTRK3, ITM2B, MLLT1, CABIN1, MTOR, TFEB, BEND5, MYB, PCM1, RARA, ASIC2, SUZ12, CACNA1H, MAPRE1, ALK, GPC3, TMPRSS2, ADAM28, DAZAP1, NCOA2, CBL, PICALM, PDGFRB, MYH11, GMPS, FGFR1, CREB3L2, BGN, SASH1, ABL1, RET, TRIM33, SP3, FOXO4, SND1, USP2, RAB38, BRD4, COMMD10, FOCAD, C3, PAX5, CCL5, EP300, NRG1, GPHN, TRIM24, COL1A2, HOXC13, WT1, PRRC1, KMT2A, MITF, ETV6, VMP1, CKAP5, COL1A1, L3MBTL2, CHN1, AKAP9, SYK, MLLT3, ENPP2, PBX1, BECN1, NUTM2B, PDGFRA, TFG, ARHGAP26, USP32, CTNND1, MAML2, AFF4, PBRM1, DDX5, CIITA, DAB2IP, NCKIPSD, HP, RUNX1T1, MTAP, AP3S1, NUTM1, ACADM, LASP1, BCOR, NFIB, WIF1, NTRK1, TCF7L2, CNTNAP2, SLC26A4, USP42, NUTM2A, CUX1, CCDC28A, ABI1, HMGA2, GNS, RALGPS1, AGK, NFATC2, JAK2, SLC1A2, ASXL1, ETV5, BAIAP2L1, MET, NF1, PLPBP, TET1, NUP98, TACC1, CPSF3, RAF1, MTA3, ABL2, AFF3, ZNF444, EPS15, ETV1, ACVR1B, NCOA1, WDFY2, FGFR2, ATG7, SULF2, SKAP1, ATF1, GOLGA6L2, AFF1, GOLGA5, ELL, ZNF703, PDGFB, STAC2, COL3A1, FOXO1, SS18, SDCCAG8, SSX1, ESRP1, MYO1F, BRAF, ERG, DEPTOR, SNX9, FRYL, TERT, ACTN1, MLLT10, RAD51B, MALT1, CD55, SH3GL1, ETV4, SSX4, FEV, TLE5, NRIP3, NCOA4, ADD3
Column: CTM2-14-e1789-s002.xlsx-final-Unnamed_1

Paper: PMC11294035
